Paper: PMC5386961
Gene lists read by software from the paper's tables and supplementary files (Rummagene). Names were converted to human gene symbols, whatever the organism studied; row order is not kept.

Column: molce-40-3-230.nxml--MAP3Ks
Caption: from seedlings. MAP3K16 transcript level was increased 12-fold by salt and 3-fold by mannitol (**Table 1**)  ABA- and stress-induced expression of MAP3K14/15/16/17/181MAP3K14MAP3K15MAP3K16MAP3K17MAP3K18
Genes (5): MAP3K14 MAP3K15 TAOK1 TAOK2 TAOK3
